Paper: PMC4263259
Gene lists read by software from the paper's tables and supplementary files (Rummagene). Names were converted to human gene symbols, whatever the organism studied; row order is not kept.

Column: jcb0116-0012.nxml--Target
Caption: MC3T3-E**1**  PCR Primers Used in the ExperimentsRunx2OsterixP2X7Type I collagenBSPOPNOCNGAPDH
Genes (5): BGLAP GAPDH IBSP P2RX7 SPP1
